Paper: PMC10342862
Gene lists read by software from the paper's tables and supplementary files (Rummagene). Names were converted to human gene symbols, whatever the organism studied; row order is not kept.

Column: ijms-24-11193.pdf-0-Gene
Genes (13): ADRB1, GRIA2, NR3C2, NR4A2, COMT, HDAC3, NR3C1, PER1, ADRA1D, CREBBP, ADRB2, EGR1, GRIA1
